Source: Rummagene, which extracts columns of genes from supplementary tables. Genes are given as human symbols even where the study used another organism, and not in the table's order.

Genes (24): B3GAT1 CD14 CD160 CD19 CD2 CD226 CD27 CD96 HLA-C IL10 KLRB1 KLRC1 KLRC2 KLRF1 KLRK1 LAMP1 NCAM1 NCR3 NECTIN2 PCNA PVR SLAMF6 SLAMF7 TIGIT
Column: fcell-09-612714.nxml--Monoclonal_chimeric_antibody
Caption: 2B4 (all monoclonal antibodies are from BD Biosciences or Biolegend: CD112 and CD155, see **Table 1**)  Antibodies and their fluorochromes used in this studyCD3CD14CD19CD56CD16NKp30NKp44NKp46NKG2DNKG2CDNAM-1NKG2ACD27CD57CD11bCD160CD2NKp80CRACCCD161Siglec-7Siglec-9NTBA2B4CD107aIFN-γCD96TIGITLAP1 (TGFβ1)IL-10CD112CD155E-cadN-cadMIC-ABPCNAHLA-ABCHLA-CAgainst DNAM-1 NK cell ligandsAgainst NKG2D NK cell ligandsAgainst NKp30 NK cell ligandsAgainst NKp44 NK cell ligandsAgainst NKp46 NK cell ligandsSecondary antibody

Paper: PMC8722454
